Paper: PMC8452751
Gene lists read by software from the paper's tables and supplementary files (Rummagene). Names were converted to human gene symbols, whatever the organism studied; row order is not kept.

Column: 41598_2021_97689_MOESM4_ESM.xlsx-Sheet1-Unnamed_21
Caption: markers selected and mapped to the 12 rice chromosomes (Supplementary Table S1). Supplementary Table **S3**  Supplementary Table S3
Genes (5): BAG6, C6orf47, CLIC1, GPANK1, PRB3
